Paper: PMC8533749
Source: Rummagene, which extracts columns of genes from supplementary tables. Genes are given as human symbols even where the study used another organism, and not in the table's order.

Column: cancers-13-05189.nxml--Gene
Caption: infection and somatic mutations specific for EBV-associated hematologic malignancies or carcinoma are summarized in **Table 3**  Genetic landscape of EBV-associated malignancies. (↓: down in EBV-associated malignancies, ↑: up in EBV-associated malignancies)TP53PIK3CAInactivationARID1AMYCJAK2MutationTRAF3MHC-I
Genes (6): ARID1A JAK2 MYC PIK3CA TP53 TRAF3
